Gene lists read by software from the paper's tables and supplementary files (Rummagene). Names were converted to human gene symbols, whatever the organism studied; row order is not kept.

Genes (7): BSND, GAP43, KRT5, NRGN, OMP, PGP, SOX2
Column: main.nxml--Abbreviation_on_the_paper; mmc3.pdf-18-Unnamed_1

Paper: PMC12272253
